Paper: PMC8914716
Source: Rummagene, which extracts columns of genes from supplementary tables. Genes are given as human symbols even where the study used another organism, and not in the table's order.

Column: sensors-22-01858.nxml--Class
Caption: course of action. However, this is limited by the technology available in the vehicle. **Table 2**  Recommendations for distracted driversC0C1C2C3C4C5C6C7C8C9
Genes (7): C2, C6, C9, C4A, C3, C5, C7
